Gene lists read by software from the paper's tables and supplementary files (Rummagene). Names were converted to human gene symbols, whatever the organism studied; row order is not kept.

Genes (206): ABCB11, ABHD12, ABRAXAS1, ADAMTS2, AKT1, AKT2, AKT3, ALK, ALOX5AP, APC, AR, ARID1A, ATM, ATP13A4, ATR, BAP1, BARD1, BCL2, BCL6, BRAF, BRCA1, BRCA2, BRIP1, BTK, CADM1, CARD11, CCND1, CCND2, CCND3, CCNE1, CD79A, CD79B, CDH1, CDK12, CDK4, CDK6, CDKN2A, CEBPA, CERKL, CHEK1, CHEK2, CHRM3, CREBBP, CSF1R, CTNNB1, DDR2, DKK2, DLGAP2, DNMT3A, DPP6, EGFR, EP300, ERBB2, ERBB3, ERBB4, ERCC1, ERCC2, ERG, ESR1, EZH2, FAM135B, FANCI, FANCL, FBXW7, FECH, FGF1, FGF10, FGF14, FGF19, FGF2, FGF23, FGF3, FGF4, FGF5, FGF6, FGF7, FGF8, FGF9, FGFR1, FGFR2, FGFR3, FGFR4, FLT1, FLT3, FOXL2, FZD3, GABRA2, GEN1, GNA11, GNAQ, GNAS, HIVEP1, HNF1A, HRAS, HSD17B3, HSPA12A, IDH1, IDH2, IGFBPL1, IMMP2L, INPP4B, JAK2, JAK3, KDM5D, KDR, KIT, KLHL32, KMT2A, KRAS, LAMP1, LINGO2, LY9, MACROD2, MAP2K1, MAP2K2, MAST4, MCL1, MDM2, MDM4, MET, MLH1, MLLT3, MPL, MRE11, MSH2, MSH3, MSH6, MTOR, MUC19, MUTYH, MYC, MYCL, MYCN, MYD88, NBN, NCOR1, NF1, NLGN4Y, NOTCH1, NOTCH2, NOTCH3, NPM1, NRAS, NRG1, P3H3, PALB2, PALLD, PDGFRA, PDGFRB, PIK3CA, PIK3CB, PIK3CD, PIK3CG, PIK3R1, PLXNC1, PMS2, PON2, PPP2R2A, PTCH1, PTEN, PTPN11, RAB31, RAD51, RAD51B, RAD51C, RAD51D, RAD54L, RAF1, RAP1GAP2, RB1, RET, REV1, RICTOR, ROS1, RPS6KB1, SLC35F4, SLC6A2, SLX4, SMAD4, SMARCB1, SMO, SPOCK1, SRC, SSBP3, STK11, STYX, SYNE1, TAB2, TERT, TET2, TFRC, TGFBR3, TM9SF4, TNFRSF11B, TOM1, TP53, TRDMT1, TSC1, TSC2, TST, UBAC2, VHL, WNK1, XRCC2, ZFY, ZZEF1
Column: 432_2022_3944_MOESM1_ESM.xlsx-variant-list-gene
Caption: Supplementary file1 (XLSX 3049 KB)

Paper: PMC9984352
